Source: Rummagene, which extracts columns of genes from supplementary tables. Genes are given as human symbols even where the study used another organism, and not in the table's order.

Genes (17): APOBEC3B APOBEC3C APOBEC3D APOBEC3F CDA CDADC1 DCK NT5C NT5C2 NT5C3A NT5C3B NT5DC1 NT5DC2 NT5DC3 NT5E NT5M TYMS
Column: main.nxml--Gene_id
Caption: **Table 2**  Expression of other genes with known roles in resistance to gemcitabine in GR cells compared with C cellsENSG00000179750APOBEC3FAPOBEC3DAPOBEC3CCDACDADC1ENSG00000076685NT5DC3NT5C3ANT5CNT5ENT5C3BNT5DC2NT5DC1NT5MENSG00000156136ENSG00000176890

Genes (54): BST2 CXCL1 CXCL16 GATA3 HLA-DMA HLA-DMB HLA-DQB1 HLA-DRB1 HLA-G HSD17B7 IFI16 IFI27L2 IFI35 IFI44 IFIT1 IFIT3 IFITM1 IFITM2 IFITM3 IFNAR1 IFNAR2 IFNE IFNGR1 IFNGR2 IFNL1 IFNL2 IFNL3 IFNLR1 IRF3 IRF6 ISG15 LAMP3 LGALS9 LY6D LY6E MX1 MX2 OASL PARP10 RSAD2 S100A4 SERPINA1 SERPINA5 SERPINA6 SERPINF2 STAT1 STAT5A STAT6 TRIM15 TRIM38 TRIM47 TRIM56 TRIM65 TRIM7
Column: main.nxml--Gene_name

Genes (13): APOBEC3C APOBEC3D APOBEC3F CDA CDADC1 NT5C NT5C3A NT5C3B NT5DC1 NT5DC2 NT5DC3 NT5E NT5M
Column: main.nxml--Group

Paper: PMC8703189
